Paper: PMC4251667
Source: Rummagene, which extracts columns of genes from supplementary tables. Genes are given as human symbols even where the study used another organism, and not in the table's order.

Column: v1.xml-Table_1-Gene
Genes (21): DLL1 DLL3 DLL4 DTX1 DTX2 GAPDH HES1 HES5 HEY1 HEY2 JAG1 JAG2 MAML1 MAML2 MAML3 NOTCH1 NOTCH2 NOTCH3 NOTCH4 NRARP RBPJ
